Paper: PMC11611269 (part 3 of 4)
Source: Rummagene, which extracts columns of genes from supplementary tables. Genes are given as human symbols even where the study used another organism, and not in the table's order.

Column: pcbi.1012565.s001.xlsx-S1b_Genes_by_emQTL_community-Unnamed_12
Genes (1552): ABAT, ABCA2, ABCA3, ABCA8, ABCC8, ABCD2, ABCG2, ABCG4, ABHD14B, ABHD6, ABI2, ACAD8, ACSBG1, ACSL6, ACSM5, ACSS3, ACTL6B, ACYP2, ADAM22, ADAM23, ADCY2, ADCY8, ADCYAP1R1, ADD1, ADD2, ADHFE1, AFF3, AGAP2, AGPAT4, AGT, AHCYL1, AIF1L, AK5, AKAP19, AKAP6, AKR1B1, AKT3, ALDH1L1, ALDH6A1, ALDOC, ALK, AMER2, AMER3, AMIGO1, AMPH, ANGPTL2, ANK2, ANKRD24, ANKRD44, ANKRD6, ANKS1B, AP1M1, AP1S2, AP3B2, APBA1, APBA2, APBB1, APC, APC2, APH1B, APLP1, APLP2, APOE, AQP4, ARC, ARG2, ARHGAP20, ARHGAP22, ARHGAP29, ARHGAP31, ARHGAP33, ARHGAP36, ARHGAP6, ARHGEF15, ARHGEF17, ARHGEF25, ARHGEF26, ARHGEF4, ARHGEF6, ARHGEF9, ARL10, ARL3, ARMCX1, ARMCX2, ARMCX4, ARNT2, ARRB2, ARVCF, ASB1, ASCL1, ASIC1, ASIC3, ASIC4, ASPA, ASPNAT, ASRGL1, ASTN1, ASTN2, ATAT1, ATCAY, ATOH8, ATP1A2, ATP1A3, ATP1B2, ATP2B2, ATP2B3, ATP6V0A1, ATP6V0E2, ATP6V1B2, ATP6V1G2, ATP8A1, AUH, AXIN2, B3GAT1, B3GAT2, B4GALNT1, B4GAT1, BAALC, BBS12, BBS2, BCAN, BCL6B, BDH2, BEND5, BEND6, BEST1, BEX1, BEX2, BEX4, BMPR1B, BNIP3, BOC, BRINP1, BRINP2, BRMS1L, BRSK1, BRSK2, BSN, BTBD17, BTBD19, BTD, C11orf87, C12orf76, C14orf132, C16orf86, C16orf89, C18orf32, C1QL1, C1orf216, C1orf56, C1orf94, C22orf23, C2orf72, C2orf80, C3orf18, C3orf70, C6orf89, CA10, CA11, CA14, CAB39L, CABP1, CACFD1, CACNA1A, CACNA1C, CACNA1D, CACNA1G, CACNA2D2, CACNG2, CACNG3, CACNG7, CACNG8, CADM1, CADM2, CADM3, CADM4, CADPS, CALM1, CAMK1, CAMK2A, CAMK2B, CAMK4, CAMSAP2, CAND2, CARNS1, CASKIN1, CATIP, CBX7, CC2D2A, CCDC106, CCDC136, CCDC181, CCDC184, CCDC30, CCDC88A, CCM2L, CCSAP, CD1D, CD200, CD99L2, CDH10, CDH18, CDH2, CDH20, CDH4, CDH5, CDH6, CDH7, CDH9, CDIP1, CDK20, CDK2AP1, CDK5R1, CDO1, CDS2, CELF2, CELF3, CELF4, CELSR2, CEND1, CEP170, CEP85L, CERS1, CETP, CFAP36, CFI, CFL2, CGNL1, CGRRF1, CHADL, CHD5, CHGA, CHGB, CHN1, CHRM1, CHRNB2, CHST1, CHST10, CHST11, CHST2, CIART, CIMAP3, CIPC, CIRBP, CITED1, CKB, CLASP2, CLCN4, CLCN6, CLDN11, CLDN5, CLDND1, CLEC14A, CLIC2, CLIC4, CLIP2, CLIP3, CLU, CLVS2, CMTM5, CNIH2, CNKSR2, CNP, CNRIP1, CNTN1, CNTN2, CNTN6, CNTNAP1, CNTNAP4, CNTNAP5, COL11A2, COL20A1, COL23A1, COL4A3, COLGALT2, COQ10A, COQ7, CORO1C, CORO2B, CPE, CPEB1, CPEB4, CPNE5, CPQ, CPT1C, CPVL, CRB1, CREBL2, CRISPLD1, CRMP1, CRTC1, CRY2, CRYAB, CSDC2, CSGALNACT1, CSMD2, CSMD3, CSPG4, CSPG5, CSRNP3, CTIF, CTNNA2, CTNNA3, CTNND2, CTSB, CTSF, CUBN, CUX2, CX3CR1, CXXC5, CYB5D2, CYP2U1, CYP46A1, DAAM2, DACT3, DAPK2, DBX2, DCAF12L1, DCAKD, DCHS1, DCLK1, DCLK2, DCX, DDO, DDX25, DEMA1, DENND2A, DENND5A, DENND5B, DGKB, DGKI, DIRAS1, DISC1, DIXDC1, DKK3, DLC1, DLG2, DLG4, DLGAP1, DLGAP3, DLL3, DNAAF9, DNAI7, DNAJB5, DNAJC18, DNAJC6, DNAL1, DNALI1, DNER, DNM3, DOCK10, DOCK3, DOK5, DPF1, DPF3, DPP6, DPY19L2, DPY19L3, DPYSL2, DPYSL3, DPYSL4, DPYSL5, DRP2, DSCAM, DSCAML1, DSEL, DSTYK, DTNA, DTX3, DUSP26, DYNC2H1, DZIP1, DZIP3, EDA2R, EDNRB, EFCAB6, EFEMP2, EFHD1, EFNB3, EFR3B, EFS, EID1, EID2B, ELAVL3, ELAVL4, ELMO1, ELMOD1, ELOVL2, EMCN, ENHO, ENOX1, ENPP1, ENPP5, ENTPD1, ENTREP1, EPHA5, EPHB1, EPHX2, EPM2A, EPN2, EPOR, ERBB4, ERMN, ESAM, ESR1, ESYT3, ETV1, ETV5, EVI5L, EXD2, EXOC6B, EXTL1, EZH1, FAIM2, FAM107A, FAM110B, FAM120C, FAM131B, FAM135B, FAM13C, FAM161B, FAM168A, FAM171A2, FAM171B, FAM181A, FAM181B, FAM184A, FAM20A, FAM216A, FAM219A, FAM222A, FAM228B, FAM229B, FAM47E, FAT3, FAXC, FAXDC2, FBXL2, FBXO10, FBXO21, FCHSD2, FERMT2, FEV, FEZ1, FEZ2, FEZF2, FGD1, FGF1, FGF12, FGF2, FGFBP3, FHL1, FLRT1, FLT4, FMN2, FMNL2, FMNL3, FN3K, FNDC5, FRMD3, FRMPD3, FRRS1L, FSD1, FTO, FUZ, FXYD6, FYN, FZD1, FZD4, GAB1, GAB2, GABARAPL1, GABARAPL2, GABBR1, GABBR2, GABRA1, GABRA3, GABRG1, GABRG2, GAD2, GADD45G, GAL3ST3, GALNT13, GALNT15, GALNT16, GALNT8, GALNT9, GALR1, GAMT, GAP43, GARNL3, GAS7, GDAP1, GDAP1L1, GDF11, GDI1, GFAP, GFRA2, GIMAP8, GJA4, GJD2, GKAP1, GLB1L, GLCCI1, GLT1D1, GNA12, GNAO1, GNAS, GNAZ, GNB4, GNG2, GNG3, GNG7, GPATCH11, GPC2, GPER1, GPIHBP1, GPM6A, GPM6B, GPR161, GPR162, GPR17, GPR173, GPR19, GPR37L1, GPR4, GPR61, GPR85, GPRASP1, GPRASP2, GPRASP3, GPRC5B, GPT2, GPX3, GRAMD1B, GREB1, GRIA1, GRIA2, GRIA3, GRIA4, GRID1, GRID2, GRIK2, GRIK3, GRIK4, GRIK5, GRIN2B, GRIN2C, GRIN3A, GRM3, GSG1L, GSTA4, GSTM2, GUCY1A2, GYPC, HABP4, HAP1, HCN2, HDAC4, HDHD2, HEPACAM, HES6, HEY1, HEY2, HHATL, HHEX, HHIPL1, HLA-DMB, HPCAL4, HR, HRH3, HS6ST3, HSPA12A, HSPA12B, HSPA1L, HSPB6, HYCC1, HYDIN, ICA1L, ID4, IFFO1, IGIP, IGLON5, IGSF11, IGSF21, IKZF4, IL17D, IL17RD, INA, INCA1, INPP5F, IQCK, IQSEC3, IQUB, ISCU, ITGA9, ITGB3, ITM2A, ITM2C, ITPKB, ITSN2, IVD, JADE1, JAKMIP2, JAM2, JAM3, JAZF1, JPH3, JPH4, KANK3, KATNAL1, KBTBD6, KCNAB1, KCNB1, KCNC1, KCNC2, KCND1, KCNIP1, KCNIP2, KCNIP3, KCNIP4, KCNJ10, KCNJ11, KCNJ16, KCNJ9, KCNN1, KCNN2, KCNN3, KCNQ2, KCNQ3, KCNT2, KCTD15, KCTD16, KCTD2, KCTD7, KDM4B, KHDRBS3, KIAA0513, KIAA0930, KIAA1614, KIAA1755, KIF1A, KIF1B, KIF21B, KIF3A, KIF3C, KIF5A, KIF5C, KIFAP3, KIRREL3, KL, KLF15, KLF9, KLHDC8A, KLHL14, KLHL25, KLHL32, KPNA5, KRABD3, LARP6, LASP1NB, LCA5, LCAT, LDB2, LDB3, LDLRAD3, LDOC1, LGI1, LHFPL3, LHFPL4, LIFR, LIMCH1, LINGO1, LIX1, LIX1L, LLGL1, LMO3, LMTK1, LNP1, LONRF2, LOXL3, LPL, LRCH2, LRIG1, LRP1, LRP2, LRP2BP, LRP4, LRRC27, LRRC4, LRRC49, LRRC4B, LRRC4C, LRRC55, LRRC8A, LRRK2, LRRN3, LRRTM1, LRRTM2, LRRTM3, LRRTM4, LRTOMT, LSAMP, LTBP3, LURAP1, LUZP2, LYRM9, LZTS1, MAB21L2, MAGED2, MAGEE1, MAGEE2, MAGEH1, MAGI2, MAL, MAMLD1, MAP1A, MAP1B, MAP1LC3B, MAP2, MAP3K12, MAP4, MAP4K4, MAP6, MAP6D1, MAP9, MAPK10, MAPK4, MAPK8IP1, MAPK8IP2, MAPKBP1, MAPRE2, MAPT, MARK1, MASP1, MAST1, MBIP, MBP, MCC, MCF2L2, MDGA1, MDGA2, MDH1B, MED29, MEF2C, MEGF11, MEGF8, MEIS3, MEX3A, MGAT4C, MGAT5B, MICU3, MIEF2, MIOX, MLC1, MLLT11, MMD2, MMP16, MMP24, MOAP1, MOBP, MOCS1, MOCS2, MOG, MORN4, MPDZ, MPP1, MPP2, MPPED2, MPRIP, MRAS, MRO, MROH8, MSI1, MT3, MTERF2, MTFR1L, MTMR10, MTMR7, MTMR9, MTURN, MVB12B, MXRA7, MYCT1, MYEF2, MYH10, MYO5A, MYRIP, MYT1, MYT1L, NACAD, NACC2, NALCN, NALF1, NAP1L2, NAP1L3, NAP1L5, NAPB, NBEA, NCAM1, NCAM2, NCAN, NCDN, NDFIP1, NDN, NDRG2, NDRG3, NDRG4, NECAB1, NEFH, NES, NFASC, NFIX, NICN1, NIM1K, NKAIN1, NKAIN4, NKAPL, NKD1, NKIRAS1, NKX2-1, NLGN1, NLGN2, NLGN3, NLRP1, NMB, NME5, NMNAT2, NOD1, NOTCH4, NOVA1, NOVA2, NPAS3, NPC2, NPDC1, NPHP1, NPTXR, NPY, NR3C1, NRCAM, NRG2, NRG3, NRSN1, NRSN2, NRXN1, NRXN2, NSMF, NT5C1A, NTNG2, NTRK2, NTRK3, NTSR2, NUDT10, NUDT11, NXPE3, NXPH1, NXPH3, NYAP1, OAZ2, OBSL1, ODAD3, ODAD4, OGDHL, OGFRL1, OLFM1, OLFM2, OLIG1, OLIG2, OMG, OPALIN, OPCML, OPHN1, ORAI2, OSCP1, OTOS, OTUD7A, P2RX6, P2RX7, P4HTM, PABPC1L2A, PABPC1L2B, PABPC5, PACRG, PAK3, PALM, PAQR6, PAQR8, PARD3B, PATZ1, PAX6, PAX8, PBX1, PCBP3, PCBP4, PCDH10, PCDH11X, PCDH12, PCDH15, PCDH17, PCDH8, PCDH9, PCDHGC3, PCP4, PCSK2, PCYT1B, PDE1A, PDE1B, PDE1C, PDE2A, PDE4B, PDE5A, PDE6B, PDE7B, PDE8B, PDE9A, PDYN, PDZD4, PEA15, PEBP1, PEG3, PEX12, PEX19, PFKM, PFN2, PHACTR1, PHF1, PHF21B, PHKG1, PHLDB1, PHLPP1, PHYHIP, PHYHIPL, PIANP, PID1, PINK1, PIP4K2A, PIP4K2B, PJA2, PKIA, PKIG, PKNOX2, PLA2G12A, PLA2G4C, PLAG1, PLCD4, PLCL1, PLCL2, PLEKHB1, PLEKHH1, PLEKHO2, PLP1, PLXNA4, PLXNB3, PMP2, PNMA1, PNMA2, PNMA3, PNMA6A, PNPLA7, PODXL2, POLR2F, POMGNT2, POU3F2, POU3F3, POU3F4, POU6F1, PPFIA2, PPIL6, PPM1E, PPM1K, PPP1R16B, PPP1R17, PPP1R3F, PPP1R9A, PPP2CB, PPP2R2B, PPP2R5B, PRAF2, PRCD, PRDM8, PREPL, PREX1, PRKD1, PRLHR, PRNP, PROX1, PRR36, PRRT1, PRRT2, PRRT3, PRTG, PRUNE2, PSD, PSD2, PSIP1, PSRC1, PTGDS, PTH1R, PTN, PTPN5, PTPRA, PTPRM, PTPRN, PTPRN2, PTPRS, PTPRT, PTPRZ1, PURG, PYGO1, QDPR, QKI, RAB31, RAB33A, RAB39B, RAB3A, RAB3C, RAB41, RAB6B, RAB9B, RABEP1, RAI2, RALYL, RAMP1, RANBP3L, RAP2A, RAPGEF3, RAPGEF4, RASA3, RASL10A, RASL10B, RASSF2, RASSF4, RBFOX1, RBMS2, RBMS3, RBSN, RCBTB2, RCOR2, REC8, REEP1, REEP2, REEP5, RFTN2, RFX4, RGCC, RGL3, RGMA, RGMB, RGR, RGS11, RHBDL3, RHOBTB2, RIBC1, RIC3, RILPL1, RIMKLB, RIMS3, RIMS4, RIT2, RLBP1, RND2, RNF112, RNF14, RNF146, RNF150, RNF180, ROBO4, ROM1, RPH3A, RPS6KA2, RPS6KL1, RRAGB, RRAGD, RTN1, RTN3, RTP5, RUFY3, RUNDC3A, RUNX1T1, RUSC2, RWDD2A, RXRG, RYR1, S100A1, S100A13, S100B, S1PR1, SACS, SALL1, SALL2, SALL3, SAMD14, SAMD8, SARAF, SATB2, SCAMP5, SCAPER, SCARA3, SCARF1, SCD5, SCG2, SCG3, SCG5, SCGB1D2, SCHIP1, SCN1B, SCN2B, SCN3A, SCN3B, SCN4B, SCRG1, SCRT1, SCRT2, SDC2, SDC3, SEC22C, SEC61A2, SECISBP2L, SEMA5B, SEMA6B, SEMA7A, SENP8, SERINC1, SERP2, SEZ6, SEZ6L, SFTPB, SFXN5, SGCB, SGIP1, SGTB, SH3BGR, SHANK1, SHC2, SHC3, SHC4, SHD, SHE, SHF, SHISA4, SHISA7, SIAE, SIRPA, SIRT2, SLAIN1, SLC12A4, SLC12A5, SLC16A12, SLC16A4, SLC17A5, SLC17A7, SLC1A2, SLC1A3, SLC22A17, SLC22A6, SLC23A2, SLC24A2, SLC24A4, SLC25A18, SLC25A23, SLC25A29, SLC25A4, SLC25A42, SLC25A53, SLC26A11, SLC26A4, SLC26A7, SLC2A11, SLC32A1, SLC35B4, SLC35F1, SLC38A3, SLC41A1, SLC45A1, SLC4A4, SLC4A5, SLC4A8, SLC5A3, SLC6A1, SLC6A13, SLC6A17, SLC7A14, SLC8A3, SLC9A6, SLC9B1, SLC9B2, SLCO1A2, SLCO1C1, SLIT1, SLITRK1, SLITRK2, SLITRK3, SMAD6, SMAD9, SMARCA1, SMARCD3, SMIM13, SMIM45, SMOC1, SMOX, SNAP25, SNAP91, SNCB, SNN, SNPH, SNRPN, SNTA1, SNTG1, SNX1, SNX22, SNX25, SNX32, SNX5, SOBP, SORBS1, SORBS2, SORCS3, SOX1, SOX2, SOX21, SOX5, SOX6, SOX8, SPAG8, SPAG9, SPARC, SPARCL1, SPATA7, SPEF1, SPEG, SPHKAP, SPINK8, SPOCK2, SPRING1, SPSB4, SPTBN4, SPX, SRGAP3, SRL, SRPX, SRRM4, SRSF12, SSX1, ST3GAL2, ST3GAL3, ST3GAL5, ST3GAL6, ST6GALNAC3, ST8SIA1, ST8SIA3, ST8SIA5, STARD8, STARD9, STK32A, STK33, STMN2, STMN3, STMN4, STOX2, STX12, STX1B, STX2, STXBP1, SULT1C4, SUSD5, SV2A, SVOP, SYN1, SYN2, SYNE1, SYNE3, SYNGAP1, SYNGR1, SYNJ1, SYNM, SYNPR, SYP, SYPL2, SYT11, SYT14, SYT4, SYTL3, TADA2B, TAGLN3, TCEA2, TCEAL1, TCEAL2, TCEAL3, TCEAL4, TCEAL5, TCEAL6, TCEAL7, TCF12, TCF4, TCTA, TCTN1, TCTN3, TDRP, TECPR2, TECTA, TEF, TEK, TEKT2, TENM1, TERF2IP, TF, TG, THRA, THSD7A, TIAM1, TIE1, TIGD6, TIGD7, TIMP4, TK2, TMCC2, TMED4, TMEFF2, TMEM100, TMEM108, TMEM130, TMEM132B, TMEM132E, TMEM145, TMEM151B, TMEM169, TMEM170B, TMEM178A, TMEM178B, TMEM192, TMEM196, TMEM198, TMEM200C, TMEM229A, TMEM231, TMEM232, TMEM233, TMEM235, TMEM240, TMEM243, TMEM25, TMEM59L, TMEM8B, TMOD1, TMOD2, TMPRSS5, TMT1A, TNFRSF10C, TNK2, TNPO2, TNR, TNRC6C, TNS2, TOX, TPO, TPP1, TRAK2, TRIL, TRIM2, TRIM23, TRIM3, TRIM67, TRIM9, TRO, TRPC1, TRPM3, TSC22D4, TSHR, TSPAN11, TSPAN3, TSPAN4, TSPAN7, TSPYL1, TSPYL2, TSPYL4, TTBK1, TTC28, TTC3, TTC9B, TTLL1, TTYH1, TTYH2, TUB, TUBA1A, TUBB2B, TUBB4A, TUBG2, TUSC3, TVP23A, TXNDC15, TXNDC16, TYRO3, UACA, UBE2QL1, UBL3, UCHL1, UNC13A, UNC5C, UNC5D, UNC79, UNC80, USHBP1, USP11, USP2, USP30, USP46, USP51, USP54, UST, VAMP2, VANGL2, VASH1, VASN, VAT1L, VIM, VPS11, VPS26B, VPS37D, VSTM2B, VSTM4, VWA5B2, VWCE, WASF3, WBP2, WDR17, WDR19, WDR47, WDR86, WNK3, WSCD1, XKR4, YPEL4, ZBED3, ZBTB10, ZBTB16, ZBTB4, ZBTB46, ZBTB47, ZC2HC1C, ZCCHC12, ZCCHC18, ZCCHC24, ZCWPW2, ZDHHC15, ZDHHC17, ZDHHC22, ZEB1, ZEB2, ZFP2, ZFP28, ZFP82, ZFTA, ZHX3, ZIC3, ZIK1, ZKSCAN7, ZMAT1, ZMYND11, ZNF132, ZNF134, ZNF135, ZNF154, ZNF229, ZNF24, ZNF25, ZNF256, ZNF257, ZNF280B, ZNF285, ZNF287, ZNF300, ZNF304, ZNF320, ZNF329, ZNF331, ZNF334, ZNF347, ZNF382, ZNF385A, ZNF404, ZNF415, ZNF418, ZNF419, ZNF423, ZNF429, ZNF43, ZNF433, ZNF439, ZNF454, ZNF470, ZNF471, ZNF483, ZNF486, ZNF488, ZNF491, ZNF492, ZNF493, ZNF512B, ZNF521, ZNF528, ZNF532, ZNF540, ZNF549, ZNF559, ZNF563, ZNF568, ZNF569, ZNF570, ZNF578, ZNF582, ZNF583, ZNF599, ZNF606, ZNF608, ZNF610, ZNF625, ZNF626, ZNF660, ZNF665, ZNF667, ZNF671, ZNF677, ZNF680, ZNF681, ZNF682, ZNF69, ZNF701, ZNF704, ZNF71, ZNF726, ZNF736, ZNF737, ZNF75A, ZNF772, ZNF773, ZNF778, ZNF790, ZNF793, ZNF813, ZNF821, ZNF829, ZNF835, ZNF843, ZNF844, ZNF85, ZNF853, ZNF880, ZNF93, ZSCAN1, ZSCAN18, ZSCAN23, ZSWIM2

Column: pcbi.1012565.s001.xlsx-S1b_Genes_by_emQTL_community-Unnamed_18
Genes (1062): ABCC1, ABCC3, ABHD11, ABHD17C, ABO, ABRACL, ACACA, ACADL, ACADSB, ACOT11, ACP5, ACSM1, ACTG2, ACTL10, ACTN4, ACTR3C, ADAM15, ADM2, ADPRHL1, AFMID, AFTPH, AGPAT2, AGR2, AGR3, AHR, AIFM2, AJUBA, AKAP1, ALDH3B2, ALPK1, ALS2CL, AMD1, AMIGO2, ANKEF1, ANO1, ANO7, ANO9, ANXA11, ANXA2, ANXA3, ANXA9, AP1G2, AP1M2, AP1S3, APOBEC3F, APOF, APOL1, AR, AREG, ARF6, ARFIP2, ARHGAP27, ARHGAP8, ARHGEF16, ARHGEF19, ARHGEF28, ARHGEF35, ARHGEF38, ARHGEF5, ARL1, ARRDC1, ARSD, ARSH, ASS1, ATL2, ATP2C2, ATP6V1G1, ATP8B1, B3GNT2, B3GNT3, B3GNT8, B4GALNT3, B4GALT1, BACE2, BAIAP2L1, BCAM, BCAS1, BCL2L14, BCL3, BHLHE40, BIK, BLACAT1, BNIPL, BRCC3, BSPRY, C10orf95, C19orf33, C1GALT1C1, C1RL, C1orf115, C1orf116, C1orf210, C3orf52, C6orf132, C9orf152, CAMKK2, CAMSAP3, CANT1, CAPG, CAPN1, CAPN12, CAPN13, CAPN8, CAPN9, CAPS, CARD14, CASP6, CASP7, CASP8, CAST, CASZ1, CATSPERB, CBLC, CBLN3, CCDC120, CCDC122, CCDC125, CCDC186, CCDC88C, CCL28, CCNG2, CCNO, CD151, CD164, CD164L2, CD1A, CD24, CD2AP, CD46, CD55, CD9, CDC42BPG, CDC50B, CDCP1, CDH1, CDH3, CDS1, CEACAM1, CEACAM6, CEBPB, CELSR1, CFB, CGN, CHMP4C, CIMAP1B, CISH, CLCF1, CLDN1, CLDN16, CLDN23, CLDN3, CLDN4, CLDN7, CLDN8, CLIC1, CLIC3, CLUL1, CMBL, CMTM6, CMTM8, CMYA5, CNKSR1, CNN2, CNOT12, COL12A1, COL15A1, COL1A1, COL6A3, COMP, COPG1, CORO2A, COXFA4L3, CPA3, CPAMD8, CPNE8, CRABP2, CRACR2A, CRACR2B, CRB3, CREB3L1, CREB3L4, CRISP3, CST1, CST4, CST6, CTAGE4, CTBP2, CTF1, CTSE, CUL7, CXADR, CXCL17, CYB561, CYP4B1, CYP4F8, DACH1, DCTD, DCXR, DDI2, DDOST, DDR1, DEDD2, DEFB1, DEFB132, DEGS2, DENND1C, DENND2D, DGKE, DHCR24, DHRS3, DHRS7, DHTKD1, DIAPH1, DLG3, DNAH14, DNAJA4, DNAJC21, DNPEP, DSC2, DSG2, DSP, DTNB, DTX3L, DUOX2, DUOXA2, DUSP23, DUSP5, ECHDC2, EDEM1, EDN2, EFCAB12, EFNA1, EFNA4, EHD4, EHF, ELF3, ELF5, ELL3, ELMO3, ELOVL5, EMILIN2, EML4, EMP2, ENOSF1, ENTPD3, ENTPD5, ENTPD7, ENTPD8, EPB41L4B, EPCAM, EPHA1, EPHA2, EPHB3, EPHB4, EPN3, EPPK1, EPS8L1, EPS8L2, ERBB2, ERBB3, ERGIC1, ERVMER34-1, ESM1, ESPN, ESRP1, ESRP2, ESYT1, ETV4, EVPL, EVPLL, EXOC3L2, EXPH5, EZR, F11R, F2RL1, FA2H, FAAH, FAAH2, FAM110A, FAM110C, FAM114A1, FAM174B, FAM3B, FAM3D, FANK1, FASN, FBLIM1, FBP1, FBXO46, FCHSD1, FGFBP1, FHDC1, FHIP1A, FHL2, FKBP9, FLNB, FMO5, FNBP1L, FNDC3B, FOLH1, FOXA1, FOXN1, FOXP1, FOXP4, FOXQ1, FOXRED2, FRAT2, FRK, FRRS1, FUCA1, FUCA2, FUT1, FXYD3, FZD10, FZD6, G0S2, GALE, GALNT12, GALNT3, GALNT5, GALNT7, GATA2, GATA6, GCH1, GCNT1, GCSAM, GDF15, GFPT1, GFUS, GGCT, GGPS1, GGT6, GJB3, GLOD5, GNG12, GNL3, GNMT, GNPNAT1, GOLPH3, GOLPH3L, GOLT1A, GP2, GPBP1L1, GPNMB, GPR157, GPR160, GPR39, GPRC5A, GPRC5C, GPRC5D, GPRIN2, GPX8, GRB7, GRHL1, GRHL2, GRTP1, GSDMD, GSTO2, HDAC1, HDHD3, HDLBP, HEBP2, HES1, HES2, HEXB, HFE, HID1, HMGCL, HNRNPF, HOOK1, HOOK2, HOXA10, HOXA11, HOXA2, HOXA3, HOXA4, HOXA5, HOXA6, HOXA7, HOXA9, HOXB13, HOXB2, HOXB3, HOXB4, HOXB5, HOXB6, HOXB8, HOXB9, HOXC10, HOXC11, HOXC6, HOXC8, HOXC9, HOXD10, HOXD11, HOXD9, HPN, HPS1, HPX, HSD11B2, HSH2D, HTATIP2, HTRA3, ICA1, ICMT, IDH1, IDO1, IER3, IGFBP4, IGFBP6, IGSF9, IKBKE, IKZF2, IL15, IL17RC, IL17RE, IL1R1, IL20RA, IL22RA1, IL36R, ILDR1, IMPA2, INPP5J, IQGAP1, IRF6, IRS1, ITGA2, ITGA3, ITGB6, ITIH6, ITPR3, IYD, JUP, KCNJ15, KCNK5, KCNN4, KCNQ1, KCP, KCTD14, KCTD3, KDELR1, KDELR2, KDELR3, KDF1, KHNYN, KIAA1217, KIF12, KIFC3, KLC3, KLF5, KLHDC7A, KLHDC9, KLK10, KLK11, KLK12, KLK2, KLK3, KLRG2, KPNA7, KRT15, KRT18, KRT19, KRT23, KRT7, KRT8, KRT80, KRTCAP3, LAD1, LAMB1, LAMC1, LAMC2, LASP1, LCN2, LDAF1, LDLR, LDLRAD1, LDLRAP1, LEMD1, LENG9, LGALS3, LGALS8, LGR4, LIF, LIPH, LITAF, LLGL2, LMNA, LMNTD2, LMO7, LNX1, LNX2, LOXL1, LPAR2, LPAR3, LPAR5, LPIN3, LRBA, LRG1, LRP5, LRRC1, LRRC26, LRRC61, LRRC8E, LRRFIP1, LSR, LTBR, LUM, LXN, LY6G6C, LY75, LYPD6, LYPD6B, LYPLA1, MAB21L3, MACC1, MAGIX, MAL2, MALL, MANSC1, MAP2K3, MAP7, MAPK13, MAPK15, MARCKSL1, MARK2, MARVELD1, MARVELD2, MARVELD3, MBD2, MBOAT1, MCCC2, MCIDAS, MCTP2, MECOM, MEOX1, MET, METAP1, MFAP2, MFSD6L, MGST2, MIA3, MICA, MISP, MLPH, MMP10, MMP11, MMP14, MMP7, MNMIP1, MOCOS, MOGAT2, MPP7, MPZL2, MPZL3, MS4A2, MS4A8, MSMB, MST1R, MUC1, MUC15, MUC2, MUC20, MUC21, MUC5B, MVP, MXRA5, MYB, MYCBP, MYH14, MYH9, MYL12A, MYL12B, MYO1C, MYO1D, MYO5B, MYO5C, MYO6, MYOF, NAALADL2, NANS, NAPRT, NAT1, NBEAL2, NCAPD3, NCMAP, NECAB3, NET1, NFKB2, NHSL3, NINL, NIPAL1, NIPAL2, NKX3-1, NLRP8, NR2F2, NR2F6, NSUN7, NTF4, NUAK2, NUDT19, NUP62CL, NUPR1, NVL, OAZ3, OCIAD2, OCLN, ODF2L, OPLAH, OR2A7, ORMDL2, OSBPL10, OSR2, OSTC, OTX1, OVOL1, OVOL2, P2RY2, P4HA2, P4HB, PACSIN3, PAFAH2, PAGE4, PAK4, PARD6B, PARP12, PARP14, PAWR, PAX9, PCBD1, PDIA3, PDIA4, PDIA5, PDLIM1, PDLIM4, PDLIM5, PDXDC1, PDZK1IP1, PERM1, PERP, PEX11A, PEX13, PHF11, PHGR1, PHLDA2, PHOSPHO2, PIM3, PKP2, PKP3, PLA2G10, PLA2G2A, PLA2G4F, PLA2R1, PLEK2, PLEKHA6, PLEKHA7, PLEKHG6, PLEKHG7, PLEKHN1, PLEKHS1, PMM2, POLR1D, POSTN, POU2AF2, POU2F3, PPCS, PPDPF, PPFIBP1, PPIC, PPL, PPP1R13B, PPP1R13L, PPP1R14C, PPP1R1B, PRAC1, PRAC2, PRAME, PRELID2, PRICKLE3, PRKCD, PRKCH, PRKCI, PRKD2, PRLR, PROM2, PROSER2, PRPS2, PRR15, PRR15L, PRR5-ARHGAP8, PRRG2, PRRG4, PRRX2, PRSS16, PRSS22, PRSS8, PSCA, PSD4, PSORS1C1, PTGER2, PTGFRN, PTK7, PTMA, PTPN3, PTPN6, PTPRF, PWWP2B, PYCR1, QNG1, RAB11FIP1, RAB17, RAB19, RAB25, RAB27A, RAB27B, RAB32, RAB34, RAB38, RAB3D, RALGAPA2, RARRES1, RASAL1, RASEF, RASSF10, RASSF6, RASSF7, RBBP8NL, RBM47, RBPMS, RCAN3, RDH11, REEP6, RELB, REST, RGS14, RHBDF1, RHOD, RHOV, RIPK3, RIPK4, RIPPLY3, RNF103, RNF135, RNF144B, RNF149, RNF223, RNF225, RNF43, RNPEP, ROR2, RORC, RPH3AL, RPN1, RPS6KA1, RRBP1, RREB1, RUNDC1, RUSC1, RYK, S100A11, S100A14, S100A16, S100A4, S100A5, S100A6, SAA1, SACK1B, SACK1E, SACK1F, SACK1G, SACK1H, SAMD12, SAPCD2, SAR1B, SCEL, SCGB2A1, SCNN1A, SCNN1B, SCNN1G, SCUBE2, SDC1, SDC4, SDR42E1, SEC11C, SEC16A, SECTM1, SEL1L3, SELENBP1, SELP, SEMA3C, SEMA3F, SEMA4A, SERINC2, SERP1, SERPINA11, SERPINH1, SERTAD3, SETMAR, SFN, SFXN2, SGMS2, SGPP2, SH2D3A, SH2D4A, SH3RF2, SH3YL1, SHC1, SHROOM1, SHROOM3, SI, SIAH2, SIGIRR, SIPA1L3, SIX4, SIX5, SKAP1, SLAIN2, SLC10A3, SLC12A2, SLC12A8, SLC15A1, SLC16A5, SLC1A5, SLC22A23, SLC25A16, SLC25A24, SLC25A33, SLC27A2, SLC29A2, SLC2A10, SLC2A4RG, SLC30A4, SLC30A7, SLC35A2, SLC35A3, SLC35D4, SLC37A1, SLC39A4, SLC39A6, SLC43A1, SLC44A4, SLC45A3, SLC4A11, SLC50A1, SLC52A1, SLC52A3, SLC67A1, SLC6A14, SLC6A6, SLC7A1, SLC7A13, SLC9A1, SLITRK6, SMAGP, SMARCD2, SMIM14, SMIM22, SMPDL3B, SNTN, SNX9, SOCS3, SORD, SOWAHB, SOX14, SP100, SP6, SPACA4, SPAG4, SPDEF, SPINT1, SPINT2, SPON2, SRMS, SSH3, ST14, ST6GALNAC1, ST6GALNAC2, STAP2, STARD10, STAT6, STC1, STEAP1, STEAP2, STK26, STPG1, STRA6, STRBP, STX19, STX3, STXBP2, STYK1, SUCLG2, SUDS3, SULT1A1, SULT1A2, SULT2B1, SUMF1, SVIL, SYK, SYNE4, SYNGR2, SYT7, SYTL1, TACSTD2, TAPBP, TBC1D30, TBC1D8, TBC1D8B, TBX3, TC2N, TCEA3, TCF7, TCIRG1, TEAD3, TEC, TES, TESK2, TFAP2A, TFAP2C, TFCP2L1, TFF1, TFF3, TGFA, TGIF1, THBS1, TIFA, TIMCC, TIMP1, TINAGL1, TJP3, TLCD1, TM4SF1, TM9SF3, TMBIM1, TMC4, TMC5, TMC6, TMCO4, TMED2, TMED3, TMEM102, TMEM125, TMEM165, TMEM184A, TMEM210, TMEM214, TMEM238, TMEM254, TMEM41A, TMEM45B, TMEM52, TMEM59, TMEM87A, TMEM87B, TMPRSS11E, TMPRSS13, TMPRSS2, TMPRSS3, TMPRSS4, TNFAIP8, TNFRSF10A, TNFRSF10B, TNFRSF10D, TNFRSF12A, TNFRSF14, TNFRSF1A, TNFSF10, TNFSF11, TNFSF15, TNK1, TNNI1, TNS4, TOB1, TOM1L1, TOP6BL, TP53INP1, TPBG, TPD52, TPD52L1, TPSAB1, TRADD, TRAF5, TRIB1, TRIM38, TRIP10, TRIP4, TRPM4, TRPS1, TRPV6, TSKU, TSPAN1, TSPAN13, TSPAN14, TSPAN15, TSTD1, TTC12, TTC22, TTC39A, TTC6, TUFT1, TXK, UAP1, UBXN10, UGCG, UGT2B15, UGT2B4, ULBP3, UNC93B1, VAMP8, VANGL1, VASP, VAV3, VDR, VEGFC, VGLL1, VIPR1, VMP1, VPS37C, VRK2, VSIG2, VWA1, VWA2, WDR72, WEE1, WFDC2, WNK2, WNK4, WNT2, WNT7B, WWC1, WWP1, WWTR1, XDH, XKRX, YDJC, YIPF1, ZBED2, ZBTB42, ZBTB7B, ZC3HAV1L, ZDHHC12, ZDHHC13, ZDHHC20, ZDHHC23, ZDHHC5, ZG16B, ZMYND12, ZNF165, ZNF185, ZNF217, ZNF350, ZNF552, ZNF587, ZNF600, ZNF613, ZNF615, ZNF652, ZNF750, ZNF761, ZNF816-ZNF321P, ZNF860, ZNRF2, ZSCAN16

Column: pcbi.1012565.s001.xlsx-S1b_Genes_by_emQTL_community-Unnamed_24
Genes (521): ABI3, ACAP1, ADA, ADAM19, ADAMDEC1, ADAP2, AIF1, AIM2, AKNA, ALOX5AP, AMPD1, AOAH, APBB1IP, APOBEC3D, APOBEC3G, APOBEC3H, APOBR, APOL3, APOL6, ARHGAP15, ARHGAP25, ARHGAP30, ARHGAP4, ARHGAP9, ARHGDIB, ARHGEF1, ARL11, ATP2A3, B2M, BATF2, BCL2A1, BIN2, BIRC3, BLK, BTK, BTLA, C11orf21, C16orf54, C19orf38, C1QA, C1QB, C1QC, C1orf162, C3AR1, C5AR1, CARD11, CARD16, CASP1, CASS4, CCDC69, CCDC88B, CCL18, CCL19, CCL22, CCL4, CCL5, CCR1, CCR2, CCR4, CCR5, CCR6, CCR7, CCR8, CCRL2, CD163, CD180, CD19, CD1B, CD1C, CD2, CD200R1, CD226, CD244, CD247, CD27, CD28, CD300A, CD300C, CD300E, CD300LF, CD33, CD37, CD38, CD3D, CD3E, CD3G, CD4, CD40, CD40LG, CD48, CD5, CD52, CD53, CD6, CD69, CD7, CD72, CD74, CD79A, CD79B, CD80, CD84, CD86, CD8A, CD8B, CD96, CEACAM21, CEACAM4, CERKL, CFLAR, CFP, CIITA, CLEC10A, CLEC12A, CLEC2B, CLEC2D, CLEC4A, CLEC7A, CNR2, CORO1A, CR1, CRLF3, CRTAM, CSF1R, CSF2RB, CSF3R, CST7, CTLA4, CTSS, CTSW, CXCL10, CXCL11, CXCL13, CXCL9, CXCR3, CXCR4, CXCR5, CXCR6, CYBB, CYTH4, CYTIP, DEF6, DERL3, DHRSX, DOCK2, DOCK8, DOK2, DOK3, DPEP2, EOMES, EPSTI1, ETV7, EVI2A, EVI2B, FAM78A, FASLG, FCER1G, FCGR1A, FCGR2A, FCGR2B, FCGR3A, FCN1, FCRL1, FCRL2, FCRL3, FCRL4, FCRL5, FCRL6, FCRLA, FERMT3, FGD2, FGD3, FGL2, FGR, FLI1, FLT3, FMNL1, FOXP3, FPR1, FPR2, FPR3, FUOM, FUT7, GAB3, GBP1, GBP2, GBP4, GBP5, GFI1, GIMAP1, GIMAP2, GIMAP4, GIMAP7, GIT2, GLIPR1, GMFG, GMIP, GNGT2, GNLY, GPR132, GPR171, GPR174, GPR18, GPR183, GPR65, GPSM3, GRAP2, GTSF1, GTSF1L, GZMA, GZMB, GZMH, GZMK, GZMM, HAVCR2, HCK, HCLS1, HCST, HK3, HLA-A, HLA-B, HLA-DMA, HLA-DOA, HLA-DOB, HLA-DPA1, HLA-DPB1, HLA-DQA1, HLA-DQB1, HLA-DRA, HLA-DRB1, HLA-E, HLA-F, HMOX1, HVCN1, ICAM1, ICAM3, ICOS, IFI30, IFNAR2, IFNG, IGFLR1, IGLL5, IGSF6, IKZF1, IKZF3, IL10RA, IL12B, IL12RB1, IL16, IL18BP, IL18R1, IL18RAP, IL21, IL21R, IL24, IL2RA, IL2RB, IL2RG, IL4I1, IL7R, INPP5D, IRF1, IRF4, IRF5, IRF8, ISG20, ITGA4, ITGA5, ITGAL, ITGAM, ITGAX, ITGB2, ITGB7, ITK, JAK3, KBTBD8, KCNA3, KCNAB2, KLHL6, KLRB1, KLRD1, LAG3, LAIR1, LAPTM5, LAT2, LAX1, LCK, LCP1, LCP2, LGALS9, LILRA1, LILRA5, LILRA6, LILRB1, LILRB2, LILRB3, LILRB4, LIMD2, LPXN, LRRC15, LRRC25, LRRC8C, LSP1, LST1, LTA, LTB, LY86, LY9, LY96, LYL1, LYN, LYZ, MAP4K1, MEFV, MEI1, MFNG, MICB, MILR1, MLANA, MMP25, MNDA, MPEG1, MS4A1, MS4A4A, MS4A6A, MSR1, MYO1F, MYO1G, MZB1, NABP1, NCF1, NCF2, NCF4, NCKAP1L, NCR3, NFAM1, NKG7, NLRC3, NLRC4, NLRC5, NLRP3, NLRP7, NPL, NRROS, NUGGC, OR2I1, OSCAR, P2RX1, P2RX5, P2RY10, PARP15, PARVG, PATL2, PAX5, PCED1B, PDCD1, PDCD1LG2, PDE6G, PIK3CD, PIK3CG, PIK3R5, PIK3R6, PILRA, PIM2, PLA2G2D, PLAC8, PLCB2, PLCG2, PLEK, PLEKHO1, POU2AF1, POU2F2, PPARGC1B, PPP1R18, PRAM1, PRF1, PRKCB, PSMB10, PSMB8, PSMB9, PSTPIP1, PTAFR, PTGIR, PTPN22, PTPN7, PTPRC, PYHIN1, RAC2, RASAL3, RASGRP2, RASGRP4, RASSF5, RBM15, RBM38, RCSD1, RELT, RFTN1, RGL4, RGS18, RGS19, RHOF, RHOG, RHOH, RNASE6, RNF166, RNF213, RTP4, RUNX3, S1PR4, SAMD3, SAMSN1, SASH3, SCIMP, SCML4, SELL, SELPLG, SERPINB9, SH2B3, SH2D1A, SH2D3C, SIDT1, SIGLEC1, SIGLEC10, SIGLEC7, SIGLEC9, SIRPB1, SIRPB2, SIRPG, SIT1, SLA, SLA2, SLAMF1, SLAMF6, SLAMF7, SLAMF8, SLC11A1, SLC15A3, SLC37A2, SLC43A3, SLC7A7, SLFN12L, SNX20, SOCS1, SOWAHD, SP140, SPI1, SPIB, SPN, SRGN, ST8SIA4, STAP1, STAT1, STAT4, STAT5A, STK10, STK17B, STK4, STX11, TAGAP, TAP1, TAP2, TAPBPL, TASL, TBC1D10C, TBX21, TCL1A, TESPA1, TFEC, THEMIS, THEMIS2, TIFAB, TIGIT, TIPE2, TLR10, TLR2, TLR6, TLR8, TMC8, TMEM156, TNFAIP3, TNFRSF13B, TNFRSF13C, TNFRSF17, TNFRSF1B, TNFRSF4, TNFRSF8, TNFRSF9, TNFSF13B, TNFSF8, TNIP1, TNIP3, TRAF1, TRAF3IP3, TRAT1, TREML2, TRIM21, TRIM22, TRPV2, TTC24, TYROBP, UBASH3A, UBASH3B, UBD, UCP2, UNC13D, USP15, VAV1, VNN2, VSIG4, WAS, WDFY4, WIPF1, XCL2, XCR1, ZAP70, ZBP1, ZBTB32, ZC3H12D, ZNF101, ZNF683, ZNF831

Column: pcbi.1012565.s001.xlsx-S1b_Genes_by_emQTL_community-Unnamed_30
Genes (43): ACTA2, ADAM33, ADAMTS2, AOC3, ASPN, CD248, CLMP, COL14A1, COL1A2, COL3A1, COL5A1, COL5A2, COL6A1, COL6A2, DCN, EMILIN1, FAP, FBLN2, FBN1, FILIP1, FSTL1, GJC1, GLT8D2, HEYL, HIC1, ISLR, ITGA11, LMOD1, LOXL2, LRRC32, MFAP5, MMP2, MYH11, OLFML1, OLFML2B, P4HA3, PCOLCE, PDGFRB, RCN3, SLIT3, TGFB3, TPM2, TWIST1

Column: pcbi.1012565.s001.xlsx-S1F_UniBind_-_TF_enrichment-S1F_Table_Enrichment_of_CpGs_in_UniBind-defined_TFBR; pcbi.1012565.s001.xlsx-S1F_UniBind_-_TF_enrichment-Unnamed_7; pcbi.1012565.s001.xlsx-S1F_UniBind_-_TF_enrichment-Unnamed_14; pcbi.1012565.s001.xlsx-S1F_UniBind_-_TF_enrichment-Unnamed_21; pcbi.1012565.s001.xlsx-S1F_UniBind_-_TF_enrichment-Unnamed_28; and 1 more
Genes (232): AHR, AR, ARID3A, ARNT, ASCL1, ATF1, ATF3, ATF4, ATF7, BACH1, BACH2, BATF, BCL6, BHLHE22, BHLHE40, BMAL1, CDX2, CEBPA, CEBPB, CEBPD, CEBPG, CLOCK, CREB1, CREB3, CREB3L1, CREM, CTCF, CTCFL, CUX1, DUX4, E2F1, E2F4, E2F6, E2F7, EBF1, EGR1, EHF, ELF1, ELF3, ELF4, ELF5, ELK1, ELK4, EOMES, ERG, ESR1, ESR2, ESRRA, ETS1, ETV1, ETV4, ETV6, FLI1, FOS, FOSL1, FOSL2, FOXA1, FOXA2, FOXJ2, FOXK1, FOXK2, FOXO1, FOXP1, FOXP2, GABPA, GATA1, GATA2, GATA3, GATA4, GATA6, GFI1B, GRHL2, HES1, HIF1A, HINFP, HMBOX1, HNF1B, HNF4A, HNF4G, HOXA9, HOXB13, HOXC11, HSF1, IRF1, IRF2, IRF3, IRF4, IRF9, JUN, JUNB, JUND, KLF1, KLF13, KLF4, KLF5, KLF9, LEF1, LHX2, MAF, MAFB, MAFF, MAFG, MAFK, MAX, MEF2A, MEF2B, MEF2C, MEIS1, MEIS2, MITF, MNT, MXI1, MYB, MYBL2, MYC, MYCN, MYOD1, NEUROD1, NFATC1, NFE2, NFE2L1, NFE2L2, NFIC, NFKB1, NFKB2, NFYA, NFYB, NKX3-1, NR1H2, NR1H3, NR1H4, NR2C2, NR2F1, NR2F2, NR2F6, NR3C1, NR4A1, NR5A2, NRF1, ONECUT1, OTX2, PAX5, PAX6, PBX1, PBX2, PBX3, PDX1, PKNOX1, POU2F1, POU2F2, POU3F2, POU4F2, POU5F1, PPARG, PRDM1, PROX1, RARA, RBPJ, RELA, RELB, REST, RFX1, RFX2, RFX5, RUNX1, RUNX2, RUNX3, RXRA, SIX1, SIX2, SMAD2, SMAD3, SMAD4, SNAI2, SOX10, SOX11, SOX13, SOX15, SOX2, SOX6, SOX9, SP1, SP2, SP4, SPI1, SPIB, SREBF1, SREBF2, SRF, STAT1, STAT2, STAT3, STAT5A, STAT5B, TAL1, TBP, TBX21, TBXT, TCF12, TCF3, TCF4, TCF7, TCF7L2, TEAD1, TEAD2, TEAD4, TF, TFAP2A, TFAP2C, TFAP4, TFDP1, TGIF2, THAP1, TP53, TP63, TP73, TWIST1, USF1, USF2, VDR, XBP1, YY1, ZBED1, ZBTB33, ZBTB7A, ZEB1, ZFX, ZNF143, ZNF24, ZNF263, ZNF384, ZNF740
